Gene lists read by software from the paper's tables and supplementary files (Rummagene). Names were converted to human gene symbols, whatever the organism studied; row order is not kept.

Genes (123): ABCA2, ABCB9, ACP2, ACP5, AGA, AP1B1, AP1G1, AP1G2, AP1M1, AP1M2, AP1S1, AP1S2, AP1S3, AP3B1, AP3B2, AP3D1, AP3M1, AP3M2, AP3S1, AP3S2, AP4B1, AP4E1, AP4M1, AP4S1, ARSA, ARSB, ARSG, ASAH1, ATP6AP1, ATP6V0A1, ATP6V0A2, ATP6V0A4, ATP6V0B, ATP6V0C, ATP6V0D1, ATP6V0D2, ATP6V1H, CD164, CD63, CD68, CLN3, CLN5, CLTA, CLTB, CLTC, CLTCL1, CTNS, CTSA, CTSB, CTSC, CTSD, CTSE, CTSF, CTSG, CTSH, CTSK, CTSL, CTSO, CTSS, CTSV, CTSW, CTSZ, DNASE2, DNASE2B, ENTPD4, FUCA1, GAA, GALC, GALNS, GBA1, GGA1, GGA2, GGA3, GLA, GLB1, GM2A, GNPTAB, GNPTG, GNS, GUSB, HEXA, HEXB, HGSNAT, HYAL1, IDS, IDUA, IGF2R, LAMP1, LAMP2, LAMP3, LAPTM4A, LAPTM4B, LAPTM5, LGMN, LIPA, LITAF, M6PR, MAN2B1, MANBA, MCOLN1, MFSD8, NAGA, NAGLU, NAGPA, NAPSA, NEU1, NPC1, NPC2, PLA2G15, PPT1, PPT2, PSAP, PSAPL1, SCARB2, SGSH, SLC11A1, SLC11A2, SLC17A5, SMPD1, SORT1, SUMF1, TCIRG1, TPP1
Column: Table_4.xlsx-Sheet1-Supplemental_Table_4_Module_Scoring_gene_lists
Caption: For gene scoring analysis, we compared gene signatures and pathways from KEGG (https://www.genome.jp/kegg/pathway.html) (**Supplementary Table 4**)  Click here for additional data file

Genes (90): AKT1, AKT2, AKT3, AMPH, ARF6, ARPC1A, ARPC1B, ARPC2, ARPC3, ARPC4, ARPC5, ARPC5L, ASAP1, ASAP2, ASAP3, BIN1, CDC42, CFL1, CFL2, CRK, CRKL, DNM2, DOCK2, FCGR1A, FCGR2A, FCGR2B, FCGR3A, GAB2, GSN, HCK, INPP5D, INPPL1, LAT, LIMK1, LIMK2, LYN, MAP2K1, MAPK1, MAPK3, MARCKS, MARCKSL1, MYO10, NCF1, PAK1, PIK3CA, PIK3CB, PIK3CD, PIK3R1, PIK3R2, PIK3R3, PIP5K1A, PIP5K1B, PIP5K1C, PLA2G4A, PLA2G4B, PLA2G4D, PLA2G4E, PLA2G4F, PLA2G6, PLCG1, PLCG2, PLD1, PLD2, PLPP1, PLPP2, PLPP3, PRKCA, PRKCB, PRKCD, PRKCE, PRKCG, PTPRC, RAC1, RAC2, RAF1, RPS6KB1, RPS6KB2, SCIN, SPHK1, SPHK2, SYK, VASP, VAV1, VAV2, VAV3, WAS, WASF1, WASF2, WASF3, WASL
Column: Table_4.xlsx-Sheet1-Unnamed_1
Caption: For gene scoring analysis, we compared gene signatures and pathways from KEGG (https://www.genome.jp/kegg/pathway.html) (**Supplementary Table 4**)  Click here for additional data file

Genes (92): ATM, BCL10, BCL2, BCL2A1, BCL2L1, BIRC2, BIRC3, BLNK, BTK, CARD10, CARD11, CARD14, CCL13, CCL19, CCL21, CCL4, CCL4L2, CD14, CD40, CD40LG, CFLAR, CHUK, CSNK2A1, CSNK2A2, CSNK2A3, CSNK2B, CXCL12, CXCL2, CXCL8, ERC1, GADD45B, ICAM1, IKBKB, IKBKG, IL1B, IL1R1, IRAK1, IRAK4, LAT, LBP, LCK, LTA, LTB, LTBR, LY96, LYN, MALT1, MAP3K14, MAP3K7, MYD88, NFKB1, NFKB2, NFKBIA, PARP1, PIAS4, PIDD1, PLAU, PLCG1, PLCG2, PRKCB, PRKCQ, PTGS2, RELA, RELB, RIGI, RIPK1, SYK, TAB1, TAB2, TAB3, TICAM1, TICAM2, TIRAP, TLR4, TNF, TNFAIP3, TNFRSF11A, TNFRSF13C, TNFRSF1A, TNFSF11, TNFSF13B, TNFSF14, TRADD, TRAF1, TRAF2, TRAF3, TRAF5, TRAF6, TRIM25, UBE2I, VCAM1, XIAP
Column: Table_4.xlsx-Sheet1-Unnamed_2
Caption: For gene scoring analysis, we compared gene signatures and pathways from KEGG (https://www.genome.jp/kegg/pathway.html) (**Supplementary Table 4**)  Click here for additional data file

Genes (100): AKT1, AKT2, AKT3, ALDOA, ANGPT1, ANGPT2, ANGPT4, ARNT, BCL2, CAMK2A, CAMK2B, CAMK2D, CAMK2G, CDKN1A, CDKN1B, CREBBP, CUL2, CYBB, EDN1, EGF, EGFR, EGLN1, EGLN2, EGLN3, EIF4E, EIF4E1B, EIF4E2, EIF4EBP1, ELOB, ELOC, ENO1, ENO2, ENO3, ENO4, EP300, EPO, ERBB2, FLT1, GAPDH, HIF1A, HK1, HK2, HK3, HKDC1, HMOX1, IFNG, IFNGR1, IFNGR2, IGF1, IGF1R, IL6, IL6R, INS, INSR, LDHA, LTBR, MAP2K1, MAP2K2, MAPK1, MAPK3, MKNK1, MKNK2, MTOR, NFKB1, NOS2, NOS3, NPPA, PDHA1, PDHA2, PDHB, PDK1, PFKFB3, PFKL, PGK1, PIK3CA, PIK3CB, PIK3CD, PIK3R1, PIK3R2, PIK3R3, PLCG1, PLCG2, PRKCA, PRKCB, PRKCG, RBX1, RELA, RPS6, RPS6KB1, RPS6KB2, SERPINE1, SLC2A1, STAT3, TEK, TF, TFRC, TIMP1, TLR4, VEGFA, VHL
Column: Table_4.xlsx-Sheet1-Unnamed_3
Caption: For gene scoring analysis, we compared gene signatures and pathways from KEGG (https://www.genome.jp/kegg/pathway.html) (**Supplementary Table 4**)  Click here for additional data file

Genes (49): B2M, CALR, CANX, CD4, CD74, CD8A, CD8B, CIITA, CREB1, CTSB, CTSL, CTSS, HSP90AA1, HSP90AB1, HSPA1A, HSPA1B, HSPA1L, HSPA2, HSPA4, HSPA5, HSPA6, HSPA8, IFI30, KIR2DL1, KIR2DL3, KIR2DL4, KIR2DS4, KIR3DL1, KIR3DL2, KIR3DL3, KLRC1, KLRC2, KLRC3, KLRC4, LGMN, NFYA, NFYB, NFYC, PDIA3, PSME1, PSME2, PSME3, RFX5, RFXANK, RFXAP, TAP1, TAP2, TAPBP, TNF
Column: Table_4.xlsx-Sheet1-Unnamed_4
Caption: For gene scoring analysis, we compared gene signatures and pathways from KEGG (https://www.genome.jp/kegg/pathway.html) (**Supplementary Table 4**)  Click here for additional data file

Genes (87): A2M, ACVR1B, ACVRL1, BAK1, CBL, CCL7, CCR1, CD14, CD36, CD38, CD44, CD9, CNTFR, CRLF2, CSF1, CSF2, CSF2RA, CSF2RB, CSF3R, CXCL1, CXCL10, CXCL11, CXCL13, CXCL3, CXCL9, DNTT, EBI3, FAS, GRB2, HAX1, HMOX1, IFNAR1, IFNGR1, IFNGR2, IL10RB, IL12RB1, IL13RA1, IL15RA, IL17RA, IL17RB, IL18R1, IL1B, IL1R1, IL1R2, IL2RA, IL2RG, IL3RA, IL4R, IL6, IL6ST, IL7, IL9R, INHBE, IRF1, IRF9, ITGA4, ITGB3, JUN, LEPR, LTB, LTBR, MAP3K8, MYD88, OSMR, PDGFC, PF4, PIK3R5, PIM1, PLA2G2A, PTPN1, PTPN11, PTPN2, REG1A, SOCS1, SOCS3, STAM2, STAT1, STAT2, STAT3, TGFB1, TLR2, TNF, TNFRSF12A, TNFRSF1A, TNFRSF1B, TNFRSF21, TYK2
Column: Table_4.xlsx-Sheet1-Unnamed_5
Caption: For gene scoring analysis, we compared gene signatures and pathways from KEGG (https://www.genome.jp/kegg/pathway.html) (**Supplementary Table 4**)  Click here for additional data file

Genes (200): ACKR3, ADM, ADORA2B, AK4, AKAP12, ALDOA, ALDOB, ALDOC, AMPD3, ANGPTL4, ANKZF1, ANXA2, ATF3, ATP7A, B3GALT6, B4GALNT2, BCAN, BCL2, BGN, BHLHE40, BNIP3L, BRS3, BTG1, CA12, CASP6, CAV1, CAVIN1, CAVIN3, CCN1, CCN2, CCN5, CCNG2, CDKN1A, CDKN1B, CDKN1C, CHST2, CHST3, CITED2, COL5A1, CP, CSRP2, CXCR4, DCN, DDIT3, DDIT4, DPYSL4, DTNA, DUSP1, EDN2, EFNA1, EFNA3, EGFR, ENO1, ENO2, ENO3, ERO1A, ERRFI1, ETS1, EXT1, F3, FAM162A, FBP1, FOS, FOSL2, FOXO3, GAA, GALK1, GAPDH, GAPDHS, GBE1, GCK, GCNT2, GLRX, GPC1, GPC3, GPC4, GPI, GRHPR, GYS1, HACL2, HAS1, HDLBP, HEXA, HK1, HK2, HMOX1, HOXB9, HS3ST1, HSPA5, IDS, IER3, IGFBP1, IGFBP3, IL6, INHA, IRS2, ISG20, JMJD6, JUN, KDELR3, KDM3A, KIF5A, KLF6, KLF7, KLHL24, LALBA, LARGE1, LDHA, LDHC, LOX, LXN, MAFF, MAP3K1, MIF, MT1E, MT2A, MXI1, MYH9, NAGK, NCAN, NDRG1, NDST1, NDST2, NEDD4L, NFIL3, NOCT, NR3C1, P4HA1, P4HA2, PAM, PCK1, PDGFB, PDK1, PDK3, PFKFB3, PFKL, PFKP, PGAM2, PGF, PGK1, PGM1, PGM2, PHKG1, PIM1, PKLR, PKP1, PLAC8, PLAUR, PLIN2, PNRC1, PPARGC1A, PPFIA4, PPP1R15A, PPP1R3C, PRDX5, PRKCA, PYGM, RBPJ, RORA, RRAGD, S100A4, SAP30, SCARB1, SDC2, SDC3, SDC4, SELENBP1, SERPINE1, SIAH2, SLC25A1, SLC2A1, SLC2A3, SLC2A5, SLC37A4, SLC6A6, SRPX, STBD1, STC1, STC2, SULT2B1, TES, TGFB3, TGFBI, TGM2, TIPARP, TKTL1, TMEM45A, TNFAIP3, TPBG, TPD52, TPI1, TPST2, UGP2, VEGFA, VHL, VLDLR, WSB1, XPNPEP1, ZFP36, ZNF292
Column: Table_4.xlsx-Sheet1-Unnamed_6
Caption: For gene scoring analysis, we compared gene signatures and pathways from KEGG (https://www.genome.jp/kegg/pathway.html) (**Supplementary Table 4**)  Click here for additional data file

Genes (102): AKT1, AKT2, AKT3, CASP8, CCL3, CCL3L3, CCL4, CCL4L2, CCL5, CD14, CD40, CD80, CD86, CHUK, CTSK, CXCL10, CXCL11, CXCL8, CXCL9, FADD, FOS, IFNA1, IFNA10, IFNA13, IFNA14, IFNA16, IFNA17, IFNA2, IFNA21, IFNA4, IFNA5, IFNA6, IFNA7, IFNA8, IFNAR1, IFNAR2, IFNB1, IKBKB, IKBKE, IKBKG, IL12A, IL12B, IL1B, IL6, IRAK1, IRAK4, IRF3, IRF5, IRF7, JUN, LBP, LY96, MAP2K1, MAP2K2, MAP2K3, MAP2K4, MAP2K6, MAP2K7, MAP3K7, MAP3K8, MAPK1, MAPK10, MAPK11, MAPK12, MAPK13, MAPK14, MAPK3, MAPK8, MAPK9, MYD88, NFKB1, NFKBIA, PIK3CA, PIK3CB, PIK3CD, PIK3R1, PIK3R2, PIK3R3, RAC1, RELA, RIPK1, SPP1, STAT1, TAB1, TAB2, TBK1, TICAM1, TICAM2, TIRAP, TLR1, TLR2, TLR3, TLR4, TLR5, TLR6, TLR7, TLR8, TLR9, TNF, TOLLIP, TRAF3, TRAF6
Column: Table_4.xlsx-Sheet1-Unnamed_7
Caption: For gene scoring analysis, we compared gene signatures and pathways from KEGG (https://www.genome.jp/kegg/pathway.html) (**Supplementary Table 4**)  Click here for additional data file

Genes (12): C2, C3, C4A, C5, CHD1, CHD2, CHD3, CHD4, CHD5, CHD6, CHD7, CHD8
Column: Table_1.docx-0-Animal_ID
Caption: as a batch. The average daily ethanol intake for each animal is outlined in **Supplementary Table 1**  Click here for additional data file

Genes (13): ADAM8, BCL2A1, CLEC10A, G0S2, HLA-DQA1, ID2, IL1B, OSM, RGS1, S100A10, SOD2, TAGLN2, VIM
Column: Table_3.xlsx-Sheet1-Unnamed_2
Caption: and projection (UMAP) and further characterized into distinct monocyte subsets using the FindMarkers function (**Supplementary Table 3**)  Click here for additional data file

Genes (31): AGTRAP, ALDH2, BCL2A1, BRI3, CAMP, CD14, CD48, CDA, CHIT1, CSTA, FCAR, G0S2, GAPDH, GCA, GPR84, ICAM3, LYZ, MCEMP1, MGST1, MID1IP1, NCF1, PLAUR, PLBD1, PLP2, QPCT, S100A8, S100A9, SELL, SERPINB1, SIRPB2, TREM1
Column: Table_3.xlsx-Sheet1-Unnamed_4
Caption: and projection (UMAP) and further characterized into distinct monocyte subsets using the FindMarkers function (**Supplementary Table 3**)  Click here for additional data file

Genes (59): ABI3, APOBEC3A, APOL2, BATF3, BIN1, BST2, CALHM6, CALM2, CD1C, CD300H, CPVL, CSTB, CTSC, CYP27A1, EMP3, FGR, GLIPR2, GNA15, GPR183, HES1, HIC1, HLA-DQA1, HSP90B1, IFI30, IRF8, ISG20, ITGB2, KRAS, LFNG, LGMN, LIPA, LMNA, LRRC25, MARCKS, MIF, MS4A7, NDRG2, NGFR, NR4A1, PLAAT4, PLVAP, PSMB9, PSME2, RHOC, RNH1, RRAS, SCN1B, SELENOP, SELENOS, SLAMF9, SLC25A5, SNX10, TIMP1, TUBA1B, UCP2, VAMP5, VMO1, WARS1, YWHAH
Column: Table_3.xlsx-Sheet1-Unnamed_6
Caption: and projection (UMAP) and further characterized into distinct monocyte subsets using the FindMarkers function (**Supplementary Table 3**)  Click here for additional data file

Genes (30): AHNAK, C5AR1, CAMP, CD14, CDA, DHRS7, DUSP6, FCAR, FN1, HIF1A, KLF10, LENG8, LIMK2, MT-ND3, MYADM, NFKBIA, PTAFR, RPL15, RRP12, S100A8, S100A9, SORL1, THBS1, TKT, TMEM205, TREM1, TRIB1, TSC22D3, UBA52, VCAN
Column: Table_3.xlsx-Sheet1-Unnamed_8
Caption: and projection (UMAP) and further characterized into distinct monocyte subsets using the FindMarkers function (**Supplementary Table 3**)  Click here for additional data file

Genes (187): ABI3, ACTR3, AIF1, AIM2, AKNA, ALDH2, ANXA5, APBB1IP, APOL2, ATG3, BATF3, BIN1, BLOC1S2, C19orf38, C3AR1, CALHM6, CALM2, CALR, CASP1, CASP12, CASP4, CAT, CD300H, CD47, CD81, CD83, CDKN1C, CFD, CITED2, CMTM3, CNDP2, CORO1B, CREG1, CSTB, CTSA, CTSB, CTSC, CTSD, CTSH, CX3CR1, CXCL16, CYP27A1, DBNL, DES, DHDDS, DNASE1L1, DNMT1, DRAP1, EIF4A2, EPS8, FAM107B, FAM110A, FAM53B, FCER1G, FCHO2, FGR, FTL, GDI2, GNA15, GNS, GRK2, GUCY1B1, H2AZ1, HCK, HEBP2, HHEX, HIC1, HMOX1, HSP90B1, HSPA8, ICAM2, IDH2, IDO1, IFI16, IFI30, IFI6, IFNGR1, ITGA4, ITGAD, ITGAL, ITGB1, ITGB2, ITM2B, KLF3, LAPTM4A, LFNG, LGALS3BP, LGMN, LMO2, LPL, LRRC25, LSP1, LST1, LTA4H, LTB, LYN, MAP4K2, MAPKAPK3, MBD2, MGLL, MIF, MS4A7, MSN, MT-ND1, MT1E, MT1M, MTPN, MTSS1, MX1, MYLIP, NDRG2, NDUFC2, NFKBIZ, NGFR, NINJ1, NT5C3A, NUB1, NUCB1, PALLD, PDIA6, PECAM1, PFN1, PHTF2, PILRA, PLAAT4, PLAC8, PLD4, PLVAP, POLR1D, POU2F2, PPDPF, PRNP, PSMB9, PSME1, PSME2, PSTPIP2, PTGER4, PTPRCAP, PYCARD, RAMP2, RAP1B, RASGRP2, RHOC, RIPOR2, RNASET2, RNH1, RPS20, RPS27L, RRAS, S100P, SASH1, SCARB2, SDC3, SDF2L1, SEC11A, SEC11C, SELENOH, SELENOP, SELENOS, SIGIRR, SIGLEC12, SLC25A5, SLC44A2, SNX10, SNX5, SORBS3, SPCS2, SPI1, TCF7L2, TCIRG1, TENT5A, TIMP1, TLN1, TMEM134, TNFRSF1B, TNFRSF21, TNNI2, TOB1, TSC22D3, TSPAN4, TUBB, UBB, UCP2, UNC93B1, VAMP5, VMO1, WARS1
Column: Table_3.xlsx-Sheet1-Unnamed_10
Caption: and projection (UMAP) and further characterized into distinct monocyte subsets using the FindMarkers function (**Supplementary Table 3**)  Click here for additional data file

Genes (79): ACSL1, ACSL4, ATP13A3, ATP1B3, BCL2A1, CALM3, CDKN1A, CIMAP1B, CSF3R, CTDNEP1, DDIT4, DMXL2, DNAJC25, ETS2, FLOT2, FOSL2, FTH1, FYB1, HIF1A, HLA-DQA1, HTRA1, IDO1, IRF1, IRF7, ISG20, JTB, KLF10, LAP3, LCP1, LENG8, LIMK2, LITAF, LONRF3, LST1, MAPKAPK2, MPEG1, NADK, NAMPT, NAPA, NCAM1, NCF1, NFKBIA, NR1H2, OSM, PDE4B, PGD, PLAAT4, PLAUR, PRMT2IP, PSMB9, PSME2, PSTPIP2, PTP4A2, RDH5, RGL2, RNASE6, S100A9, SAT1, SERPINA1, SESN2, SLC25A37, SOD2, STAT1, STAT3, STN1, STXBP2, THBS1, TMEM120A, TNFRSF1A, TRAPPC2L, TREM1, TXNIP, TYMP, UBE2L6, VEGFA, WARS1, YWHAB, ZFP36, ZNF703
Column: Table_3.xlsx-Sheet1-Unnamed_12
Caption: and projection (UMAP) and further characterized into distinct monocyte subsets using the FindMarkers function (**Supplementary Table 3**)  Click here for additional data file

Genes (70): ADA2, AKR1B1, APAF1, APLP2, ATP1B3, AZU1, BTG2, C5AR1, CAMP, CCNI, CD163, CDC42EP3, CITED2, CRISPLD2, CRLF3, CTSD, CYBB, DGKZ, DHRS9, DNAJC10, DOCK8, EGR1, EGR2, F13A1, FBXL5, FN1, FOS, FYB1, GIMAP4, GLRX, GPCPD1, HSPA8, HTRA1, IFT57, KCNA3, LCP1, LITAF, LMO2, MBNL1, MNDA, MT-ATP6, MT-ND2, MT-ND3, MT-ND4L, MT-ND5, MT1M, NFE2, NUDT4, PLAC8, PTPN6, PTPRC, RGS2, S100A9, SAMD9L, SDCBP, SERPINB10, SORL1, THBS1, TNFAIP8, TUT7, TXNIP, VCAN, VPS13C, WIPF1, YWHAB, ZEB2, ZFP36, ZFP36L1, ZFP36L2, ZYX
Column: Table_3.xlsx-Sheet1-Unnamed_14
Caption: and projection (UMAP) and further characterized into distinct monocyte subsets using the FindMarkers function (**Supplementary Table 3**)  Click here for additional data file

Genes (56): ADAR, APOBEC3A, APOL2, APOL6, BST2, CIMAP1B, DDX60L, DHX58, EPSTI1, GIMAP4, HELZ2, HERC5, HIC1, HLA-DQA1, IDO1, IFI16, IFI27, IFI44, IFI6, IFIT1, IFIT2, IFIT3, IRF7, ISG15, ISG20, LAP3, LGALS3BP, MARCKS, MX1, MX2, NAPA, OAS1, OAS2, OAS3, OASL, PARP14, PLAAT4, PLAC8, PSMB8, PSMB9, PSME2, RIGI, SAMD9L, SCO2, SHFL, SMCHD1, STAT1, TENT5A, TNFSF13B, TRIM5, TYMP, UBE2L6, UNC93B1, WARS1, XAF1, ZFP36L1
Column: Table_3.xlsx-Sheet1-Unnamed_16
Caption: and projection (UMAP) and further characterized into distinct monocyte subsets using the FindMarkers function (**Supplementary Table 3**)  Click here for additional data file

Paper: PMC8417707
